Paper: PMC7880367
Source: Rummagene, which extracts columns of genes from supplementary tables. Genes are given as human symbols even where the study used another organism, and not in the table's order.

Column: aging-13-202544-s011.xlsx-Sheet1-Unnamed_1
Caption: lung; up-regulated genes were noted for brain regions but not for lung (Figure 2C, **Supplementary Table 10**)
Genes (110): ONECUT2, MYEF2, CLVS2, ENPP5, CNTNAP2, DMRT2, DLX1, PARVA, HOXC4, RNF175, FOXG1, ZIC2, TBX20, FEV, CDK20, PPP1R14A, IL4I1, WNT2B, RNF216, NKX2-4, SIM1, ATOH1, SHOX2, HIC1, OPRM1, SQLE, NBEA, SLC26A5, TUFT1, DUSP29, MAFB, SOX8, OTX1, ALX3, SLC10A4, TBX15, P4HA3, INSM1, PRRT1, EXOSC2, MYBL2, EMX1, GPR62, HOXC11, BSX, PAX3, OTULINL, GDAP1, HMG20B, MYO3A, FADS2, SOX21, SATB2, HSPBP1, FEZF1, TRAPPC9, GFI1, SDCCAG8, JPH1, GJD2, ZNF518A, PCDHGA4, SYNGR3, GAD2, EPHX3, TBR1, TP73, FOXL2, HAND1, PAX6, ELOVL2, KCNJ12, PRSS16, OLIG3, SIX1, TRIM45, MMP9, GLRA1, TCF7, DHX40, MT1A, EVX1, PITX2, ZIC4, NECAB1, BRF1, ALX1, DMRTA2, HIF1A, GATA5, NR2E1, TBX18, ZIC5, CACNA2D1, ZIC1, SALL3, CDS1, EVX2, SLC15A3, PCDHB15, DSC3, LHX4, TMEM179, TLCD4, IGFBP1, ESRRG, TRIM36, BNC1, TAFA5, TUBB2B

Column: aging-13-202544-s008.xlsx-Sheet1-Unnamed_3
Caption: sex revealed three CpGs. relatively hyper-methylated with age in males compared to females (FDR<0.10, **Supplementary Table 7**)
Genes (32): DHX40, FAM234B, ACTBL2, PRSS33, SOD2, GJA3, GAREM2, KLK12, HDAC4, VGF, C4orf46, PAPSS1, WDR90, ELOVL2, KPNA5, GNA12, IER2, NRIP3, DSEL, MPL, PPM1E, DLGAP5, ABR, MFN1, OAT, RLN3, SPPL3, ATP11A, PLA2G4D, RPTOR, BRSK2, TSPAN9

Column: aging-13-202544-s006.xlsx-Sheet1-Unnamed_1
Caption: respectively with an overlap of three regions by exact chromosomal coordinates and 878 regions (**Supplementary Table 5**)
Genes (53): OCA2, TLX3, LSP1, HOXD9, TWIST1, GPR37, IL17REL, TFAP2A, SKOR1, ZIC1, PRR18, GNAI1, HOXC4, KCNA4, PODXL2, GATA4, SP9, BSX, FOXG1, TMEM179, TENM4, RSRC1, SYT7, PRMT8, HOXD8, PRPF31, FEZF1, PIEZO2, SPAG6, SATB2, DOCK1, HOXC11, ALX1, PCBP3, RCN1, RNF207, EMX2, CCDC33, VAX1, CNTNAP2, SYNGR3, NHLRC1, ISL1, DIXDC1, HOXD11, SRRM3, SOWAHA, SGPP2, ZNF800, MME, CRISPLD2, TBR1, BHMT

Column: aging-13-202544-s005.xlsx-Sheet1-Unnamed_3
Caption: of a specific CpG site or on different chromosomes at an FDR < 0.05 (**Supplementary Table 4**)
Genes (45): PDIA6, KLF14, TMEM179, C8orf82, PRKCA, GDAP1, RNF216, MYO3A, BNC1, ONECUT2, MYBL2, ZIC1, EVX2, NXN, TBX18, GPR171, CLVS2, PAX3, ESRRG, TAFA5, OLIG3, PAX6, PRRT1, KCNJ12, ENPP5, ATP6V1G1, SLC10A4, GLS2, LHX4, INF2, TUBGCP6, DMRT2, FADS2, SPATA6L, MMP9, TRIM36, MT1A, RNF175, SATB2, DLX1, CDK20, AXDND1, OPRM1, SOX8, DHX40

Column: aging-13-202544-s009.xlsx-Sheet1-Unnamed_2
Caption: pack-years resulted in 10 differentially methylated CpGs significant at an FDR threshold of 0.05 (**Supplementary Table 8**)
Genes (10): PDE10A, FLAD1, ASIC3, MAP3K10, RSL24D1, SYK, MAGI1, TBC1D1, BAHCC1, SIM2

Column: aging-13-202544-s004.xlsx-Sheet1-Unnamed_3
Caption: genes (13.7% of the unique differentially methylated genes) overlapped with the fetal lung age-EWAS (**Supplementary Table 3**)
Genes (136): SIM1, INSM1, HAND1, SOX5, PAX3, BNC1, NECAB1, TBX20, PAX6, SQLE, FADS2, TUFT1, JPH1, ZIC1, SLC15A3, KCNJ12, PCDHB15, NKX2-4, TP73, PITX2, TRIM45, GJD2, MYBL2, SATB2, ONECUT2, CNTNAP2, MAFB, P4HA3, SUPT20H, DMRT2, SPATA6L, GDAP1, NR2E1, FEZF1, OTX1, JARID2, EVX2, TNIK, HMG20B, ZIC5, OPRM1, GATA5, LHX4, SLC26A5, ATOH1, TRAPPC9, DHX40, EPHX3, GPR171, ENPP5, TUBGCP6, TMEM179, BRF1, TCF7, NBEA, PRKCA, UNC79, CDK20, GLRA1, CDS1, BORCS5, ALX1, SIX1, DMRTA2, MYEF2, DLX1, PRSS16, IGFBP1, OLIG3, TBX15, KLF14, GPR62, DSC3, LZTFL1, NXN, HIF1A, HOXC11, ZIC2, IL17RB, HOXC4, ATP6V1G1, EXOSC2, TBR1, HIC1, PRRT1, AARS2, MYO3A, TLCD4, WNT2B, EMX1, RNF216, ZIC4, SALL3, ZNF518A, TFR2, OTULINL, SDCCAG8, TRIM36, ASCL2, FOXL2, NCAPD3, RNF175, PCDHGA4, IL4I1, BSX, CLVS2, SYNGR3, TUBB2B, CACNA2D1, MMP9, SHOX2, FOXG1, HSPBP1, SOX8, DUSP29, ALX3, ALDH4A1, ELOVL2, PPRC1, GARIN5B, PPP1R14A, PDIA6, GLS2, INF2, TAFA5, SOX21, EVX1, TBX18, GAD2, GFI1, AXDND1, FEV, PARVA, MT1A, ESRRG, SLC10A4

Column: aging-13-202544-s003.xlsx-Sheet1-Unnamed_3
Caption: not differ by age (Table 1). We identified 2,217 (0.7%) significant aDMPs (FDR <0.05, **Supplementary Table 2,**)
Genes (998): GPC5, SPOCK1, UBALD1, BRSK2, CRISPLD2, P4HA3, CRH, CCND2, SIM1, TRIM15, CHGA, RAB3C, SLITRK5, DHX40, MDGA1, KHSRP, TMEM175, KIF15, MAST1, AUTS2, ARID5A, PXDC1, MEIOB, ZIC5, NTN3, GAREM2, BNC1, ADCYAP1, ADGRB3, JPH4, SHISA3, TAC1, HS3ST3B1, JPH3, TLL1, VAX1, CREBBP, ZNF385B, PKIB, FAM135B, ZNF570, INF2, DRC2, PCDHB14, MOCOS, ENPP5, MYO3A, ONECUT1, RNF207, TOX3, MOXD1, PHYHIPL, CILP2, SMAD2, CLEC11A, SPRR4, EBF1, PLA2G7, HOXB4, C12orf56, IGLON5, AMER2, GNAI1, GATD3, TSPAN13, CPEB1, PITX2, ZMYM2, BNIP3, ALOX5, GJB2, GBX1, RASGEF1A, ZNF274, HADHA, SULT4A1, CNTNAP5, SOX9, AXDND1, TAFA2, OPCML, NKX6-1, NHLRC1, SOX1, CTBS, CBR4, CDS1, SNCAIP, VPS18, VCAN, GFPT2, POU3F2, SKOR1, INA, ME1, LTO1, NPM1, SIX6, FBP1, PPM1E, ATP6V0C, TMEM229A, ARAP1, CA3, MAP3K9, SELENOV, ECRG4, FCHO1, ARFGAP3, EIF4EBP3, LMTK3, NPM2, CRPPA, PCDHB15, THRB, ZNF23, PGCKA1, DUSP29, MME, SLC18A2, WDR17, HTR7, CHRNB4, RASGEF1C, VGLL3, NETO1, TNS1, TFCP2L1, NCAN, ROBO3, GRM8, NXN, PRSS16, PRKAA2, SYT7, EN1, NKX2-1, FZD2, HOXB8, ZIC1, SGK3, ERBB2, OTP, APEH, UCHL1, GALNT11, OTULINL, TENM4, MSX1, RAB39A, COL1A2, ZFR2, EIF2B3, BASP1, HES6, TMEM200C, CACNA1G, STAC2, PTMA, SYPL2, RGMA, GDF6, ATP2A1, KCNQ1, P3H2, KCNK9, RPA2, WRAP73, VRK3, SOX11, TCF7, VAC14, CDKL2, NTNG2, PDSS2, FEZ1, ZDHHC22, C12orf42, LPAR1, LRIF1, SLC16A10, CR2, SST, EYA4, CCR10, SALL1, FBXO27, MYRIP, SFRP1, MAP6, PRMT8, TUBB2B, FRMD5, CNGA3, HHIP, KIF12, WSCD2, FHIT, ABTB2, TRIM45, SLC39A3, ACTN2, AURKB, FEV, ONECUT2, ARFGEF3, SCGN, SNF8, PENK, SIX3, GLRA1, APCDD1, NKPD1, IGF2BP1, NLE1, PAX6, OCA2, KCNH8, KCNK5, ZYG11A, GATA3, TAFA5, NDUFA10, RIMS2, USP43, NETO2, TRIM58, PARVA, SP9, PFKFB3, PPM1L, RAB8A, GALNT3, DEGS2, NPTX1, PRDM12, HAND1, APC2, ATP4A, JPH1, PAK1, SLC34A2, GNG4, MSX2, SLC44A3, TTPA, KDM3A, RGS7, HAAO, CRYBG2, NCAPD2, CCK, BAIAP2L1, SOCS1, TRAPPC9, FGFR2, GALNT9, FLNB, TMED3, SCN9A, CACNG2, VGLL2, HHIPL1, IRF2, RHPN2, SLC6A5, ADD2, DNAAF3, GRIN2C, LYPD6, C14orf39, CRMP1, ZNF518A, NAT16, SSTR2, SYNE2, KCNA7, GPR171, FOXG1, SGCB, BMAL1, DOCK2, KCNIP2, CSNK2A1, GCK, DLX2, TBX20, SRRM3, SLC35F1, ZNF232, PBX4, NUP42, LRIG2, SLC16A9, AGAP1, SNX31, OTX1, SRRM4, GLT1D1, CAMTA1, USP44, PTPN14, MATN4, TRIL, TFR2, PLK2, KHDRBS2, SUPT20H, NRIP3, SHF, LHX2, LY75, PRDM2, HOXC4, NPPB, GATA5, RAX, THBS4, AMER3, LRRFIP1, BRF1, KIAA1143, CNMD, CRACDL, CACNG8, SAXO5, DKK1, ATOH1, GCM2, IHH, NEIL1, GAD2, MYEF2, JARID2, BLK, YKT6, NEUROD1, KLF14, NCAM2, KCNH5, RNF216, IL17RB, LHX1, NEFM, HOXB9, PRDM14, CPLX3, CELSR3, CFAP299, TUBGCP6, FOXD2, KL, H4C13, EVX2, MAPK15, ABHD11, ERG, DPH2, NECAB1, GALNT14, BARX1, CFAP221, ZNF177, HOXD13, ATP1B2, PRRT1, NTF3, HIF1A, IL17REL, ZNF804A, GREM1, PTPRN2, SLC25A31, SNAP25, FYCO1, ADAMTS17, SEZ6L2, KCNJ12, TMEM181, RFC4, FEZF1, TWIST1, TBX18, RPP30, MFAP3L, KIFC2, RNF175, PIANP, EIF5A2, ALX1, PLCD3, SCRT2, EIF4E3, STAG3, TBCD, EFHD1, ZIK1, UGGT2, DLK2, OPRM1, GLDC, BCL2L11, BMP8A, FGF12, TBX15, BARHL2, NKX2-4, HIC1, SNRPA1, SLC26A4, ZDHHC21, MYO10, NPAS4, RIMS1, SYNGR3, KDM2B, NELL2, MYLK, CLDN10, PROX1, FMN2, SUSD4, FZD10, GFI1, RBM20, GAREM1, PRR18, TAFA4, LRRC10B, KIF17, TBX1, EVX1, ELAVL3, SLC30A3, TINCR, SNTA1, HOXA13, RPN1, SPATA6L, FOXL2, NKX2-6, ZDBF2, PTGER3, JAKMIP1, P2RY2, CD8A, UCP1, DIXDC1, FBXO39, RTEL1, MAFB, CXCL2, ARL6IP6, SOX8, RGCC, TNPO2, ZFAND4, ACSL6, NXNL2, TP73, KIF21B, SLCO5A1, DDAH1, FGF11, CALB1, CACNA2D1, ESRP1, PPP1R14A, NEUROG2, TNIK, FAM167A, RANBP17, HOXC9, TRIM36, OGDHL, PRSS27, RIPK4, SOX21, ATP11A, XKR4, KCNK12, FBXL7, PAX9, GHSR, CCDC39, MARCHF4, CDH18, PAX5, EGR4, CNR1, GRIA2, GDF7, OTUD7A, POLL, NMU, SEZ6, SYK, NUP155, HMGA1, ZIC4, GRIK3, HES7, LMO3, IKZF3, ESPN, AARD, LAPTM4B, ALX3, IL4I1, FADS2, DLL3, MUL1, NR2E1, CSTPP1, WNT2B, NINL, SLC17A6, MAPT, ELOVL4, MARCHF11, DAB1, SALL3, C2CD4B, COCH, BSX, SATB2, FOXH1, DLX1, ODAD3, ZNF280B, TFAP2A, KCTD1, XKR6, SCN8A, SCN3B, CPNE4, PTPRN, NPR1, SH3GL2, SLC26A5, PARD6G, CYP1B1, SOX30, B3GAT2, DBX1, MTCL3, TUFT1, NHLH2, C1QL1, CACNA1A, H2BC9, TMEM121B, FLNC, PITX3, DDX25, GPR6, SEMA5B, BLTP3A, BOK, SLC10A4, RHOBTB1, NCAPD3, SND1, MAFA, TRIM67, TMEM26, SCGB3A1, AARS2, SPAG6, FZD6, DLX4, ST8SIA5, HOXA9, SYT14, ADAMTS19, H2BC26, ITM2C, FOXE1, MMP9, GPR37, FOXC1, BTBD9, ALDH4A1, NR5A2, ATP6V1G1, RPL31, WASF3, RALYL, LHX3, NFATC2, FHL2, OLFM1, RAB37, DRD1, RHBDD1, TROAP, GPR83, HOOK1, DMRT2, EPS8L2, ZNF18, CCNB1, WNT10A, SIX2, SMOC1, EXOSC2, POU4F1, FAM163A, SFMBT1, RPRM, HOXD8, PRSS12, HS6ST3, PRKCA, YBX2, TOX, PHOX2B, SYNPO2, MTX3, UBXN11, MLNR, DRD2, CDH2, CDYL, CACYBP, GJD2, CPNE9, ST8SIA2, METTL24, PRKRA, CNTNAP2, PRLHR, H3C11, SLC27A2, TFAP2C, DMRTA2, TJP1, GRB14, ERBB4, H2AC25, SLC15A3, SHH, UNC80, SEZ6L, ONECUT3, PRDM5, NEGR1, OSBPL9, TMEM132E, IRS2, CCDC33, PTF1A, SCN4B, SQLE, SNX22, PODXL2, SLC22A15, RAD51AP2, MMP17, C9orf43, OLIG3, COPB2, SH2D5, KCNS3, ISM2, ZFAND1, TMEM80, CHST8, LHX4, HSPBP1, LAMP5, ALOX12B, HOXD11, IRX5, RAB32, PCLO, ZNF549, CADM2, PAX2, GDAP1, WDR35, RGS9BP, MEIOC, SCAND3, CSMD2, NKD1, VEGFC, HCN1, CORO2B, DCTPP1, PEX11A, CELF6, RXFP3, ATRNL1, FAM53A, FOXB1, ELOVL2, STXBP2, GRID1, CCNA1, RHCG, EGR2, COL12A1, REEP1, SIAH2, MT1A, RHOF, DKK3, GATA4, CCSER1, UCK1, PCDH7, IGFBP1, ESRRG, WWC1, S1PR3, AQP5, RASGRF2, RUNDC3A, NICOL1, LRRC43, GARIN5B, SLC37A3, IGF2BP3, HSPA2, ZFP64, HENMT1, ANKRD34C, FBXO10, CDK20, SYN2, GPR62, SGPP2, STK33, SYNDIG1, IL40, EML4, RIPPLY2, TLCD4, FOXC2, NKX2-2, ZAR1, SEMA5A, ISL2, BMP8B, ADRA1B, MGA, PYGO1, ASXL3, SACK1F, FOXE3, SLC12A8, CORO6, B3GNT7, TTC27, TEKT3, ERRFI1, CACNA1E, POU3F1, MRPS33, ARHGEF17, KANK1, FAM181B, VWA3B, UACA, CFAP20, H2AC13, KCNS2, RNF220, DSC3, PDE4C, SRCIN1, MOB3B, KCNB1, TBR1, SLC8A2, RTBDN, DPP10, CCDC85A, GTF3C3, PPRC1, KCNS1, SOWAHA, SDK1, MYBL2, HYDIN, IL12B, EMX1, KLLN, BEND4, SP8, CABLES1, ZIC2, CRHR1, MAPK13, HMG20B, OLIG2, WHRN, FA2H, HOXD1, PTP4A1, INSYN2A, ACTL6B, TWSG1, RAP1GAP, GINS4, CCNI2, NELL1, FAM43B, STXBP5L, FGF9, BAIAP3, PRUNE2, KCNC1, ZNF683, LHFPL4, CTNND2, KCNK17, EMX2, SACK1H, CFAP300, NTN1, PCDHGA4, EPHA7, TMEM132D, INSM1, NKIRAS2, BDNF, RPP25, ITGA9, LHX8, ZDHHC13, P2RX2, TECPR1, RAB3B, LRRC8E, PTPRM, CBLN1, CDK5R2, CBLN2, ATP6V1C2, FGF14, PEX5L, BARX2, SCG3, SCCPDH, CPM, MMP23B, INSM2, FAM241B, COL25A1, ANK1, CYP7B1, GDAP1L1, VPS52, CPLX2, EPHX3, WDFY3, CACNA1C, SHROOM3, GRIN3A, ADRB1, CAMSAP3, FUOM, MCC, ECE2, BICDL1, AP3M2, PRKD1, ESCO1, SLC1A3, GGT7, RPA3, KLHL29, TRIM59, FEZF2, ENTREP1, TMEM179, NTSR2, ID4, HPCAL4, EMC3, MADCAM1, PAX3, OTOP2, ASCL2, VGF, DNAJC30, COMP, SLC2A2, NKAIN3, EN2, GSX1, FOXL2NB, HOXD9, MIF, TUBG2, NRTN, GPR88, SHANK1, ZNF518B, CHGB, ESRP2, CHD5, HOXC11, SIX1, TEAD1, STMP1, CDC14B, PDIA6, SHOX2, AP3B2, CERS6, CDH22, FOXA1, SDF4, KCNIP1, OSR2, OLIG1, BMP7, SDCCAG8, ANKRD34B, PDX1, OTX2, BCL11A, FOXI3, C8orf82, SOX5, GLS2, MAP7, GPC2, TLX2, L3MBTL4, ESR2, C10orf88, CLDN3, TNFRSF13C, SLC30A10, NCR3LG1, FBLN2, KIF3A, NLGN1, BORCS5, B3GNT4, ALDH1A2, CELF4, COX6B2, PRDM13, PTPN13, RASL11B, C2CD5, UNC79, GOLGA8B, CTNNA2, RGS20, AK8, PTPRG, NSUN7, FOXD3, NBEA, TNFRSF11A, EPO, MYDGF, CIT, POU3F3, KCNC3, TMEM200B, ZNF287, LIN28A, FAM169A, CLVS2, KDM3B, CHCHD5, SYN3, LZTFL1, FAM3B, FBXL15, H1-3, SNAP91, VPS8, GOLGA3, PNMA2, SLC12A5, GPR176, HRH3, ST6GALNAC5, SPATA18, UBE2QL1, KLHL35, CCDC85C, TFAP2B, SMC1B, UBE2L3, CYP26A1, ARMC3, GPR63, DERL3, TCHH
